Paper: PMC11475252
Source: Rummagene, which extracts columns of genes from supplementary tables. Genes are given as human symbols even where the study used another organism, and not in the table's order.

Column: CPD-30-2313_SD1.pdf-7-Symbol
Genes (10): ALDH1A3, ALDH5A1, ACTBL2, AKR1C2, ACKR3, ACTA2, ACSF2, ADAM17, ALDH16A1, ACVR1

Column: CPD-30-2313_SD1.pdf-8-Symbol
Genes (31): ARAP2, ATP2C2, ATAD5, ANKH, ANKS1A, ARHGAP24, AZIN2, ATXN1, ANXA8L1, ATP8B3, AOX1, ANGPT1, ATP1A3, ANXA8, ALMS1, ALG9, ATAT1, ATP11B, ATP6V1D, ARMCX2, ARL4A, B3GNT5, AR, AUTS2, AURKB, ANAPC16, ARHGAP20, ASPM, ANKRD12, ATP1B1, B3GNT3

Column: CPD-30-2313_SD1.pdf-9-Symbol
Genes (31): C1QL1, C2orf69, BBS2, C1QTNF1, CCDC186, CBX7, BLOC1S3, BOLA3, BHLHE41, CA12, CARD16, BGN, BCKDHA, CASZ1, BIRC2, CAMKK1, C1S, BNIP3L, C1R, CAST, BMP4, CCDC167, HROB, MIX23, ERG28, BCAT2, CACNG7, CAMK2D, BRMS1L, B4GAT1, BDNF

Column: CPD-30-2313_SD1.pdf-10-Symbol
Genes (34): CENPE, CENPF, CCNG2, CDCA2, CDK6, CD70, CDK1, CDC20, CENPO, CDKAL1, CD68, CDK19, CNIH2, CEP192, CCNK, CNIH4, CLASP2, CCNJ, CLMP, CCND2, CCNG1, CMTM8, CDKN3, CERK, CFH, CEP55, CD83, CES1, CDCA3, CENPL, CHPT1, CD109, CNIH3, CMTR1

Column: CPD-30-2313_SD1.pdf-11-Symbol
Genes (33): CTSV, CYP24A1, CYP4F11, CPQ, DUSP1, COIL, CRABP2, DCAF10, CREBRF, COASY, CPA4, DKK1, DTNBP1, DIS3L, CPED1, DPYD, DTNA, CPNE8, DCLK1, DCPS, DMD, CRIP2, DSC3, CRISPLD1, DDR1, DUSP10, CREB5, DSP, DLX1, DPY30, DSEL, CNRIP1, CPE

Column: CPD-30-2313_SD1.pdf-12-Symbol
Genes (34): FAM43A, GASK1B, FADS2, FAM111B, EFEMP2, ERG, ENPP1, EPB41L4A, EIF2A, EGLN1, ENOSF1, EDN1, FAM117B, ERMP1, EPB41L4B, RFLNB, EEIG2, EPHA2, ERCC6, EVL, EPAS1, EXO1, ECHS1, ELOVL2, SELENOI, EXOSC5, FAM111A, FAIM, ETV1, EHF, FAM162A, EPDR1, DUSP6, ETNK2

Column: CPD-30-2313_SD1.pdf-13-Symbol
Genes (32): FXYD3, FIG4, GAREM1, GART, FBXO32, TSLIG3A, FHL1, FLRT3, FBLN1, FOXRED2, SACK1D, FLII, FNIP2, FNTB, FMNL2, FLNB, FST, GALNT14, FYB1, FOXO1, FUCA1, FBXO27, GBP1, FLOT1, FOXM1, GALNT7, FOXA2, GAS2L3, FRMD6, FBXO44, TLCD3A, FBXO43

Column: CPD-30-2313_SD1.pdf-14-Symbol
Genes (32): HAUS8, GPC6, H2BC9, GPR63, GDF15, HK2, GSTM4, GSK3B, GNPTAB, GPAM, H2AC13, HAUS5, GRAMD2B, GPN1, HAS2, HCFC2, H2AZ2, GLUL, H2BC13, HEG1, GPR3, GUSB, GBP2, HELQ, GLP2R, GHR, GLT8D2, GPN3, H3C8, GMPR2, CMKLR2, H3C4

Column: CPD-30-2313_SD1.pdf-15-Symbol
Genes (34): ISY1, HMGA1, HYLS1, HSPA1A, HSPA2, INHBA, IFI44L, KCNG1, IPO4, KIF20B, JUNB, HOXA10, ISY1-RAB43, KIF18A, IL1B, KLHL27, IL7R, IGFBP3, KIF11, IDI1, HOMEZ, KIF2C, HLA-C, KCTD3, CIP2A, ITGA6, IFI35, IFITM2, ICAM1, HOXA2, ITGB5, IGFBP6, KCNIP3, IL6

Column: CPD-30-2313_SD1.pdf-16-Symbol
Genes (33): LTBP2, LYRM4, DNAAF11, KLHDC3, LAMA4, KLHL24, LSM14B, KRT15, LMNTD1, LHFPL6, KRCC1, MAPKAPK3, KIF3C, KRT17, LIFR, KRT19, LBH, LMBRD2, KITLG, L1CAM, KLHL13, MAPK14, LGALS8, KLHL15, MAP2, LPAR3, KLF8, LHPP, KRT75, LEKR1, LTBP4, MARS2, CARMIL1

Column: CPD-30-2313_SD1.pdf-17-Symbol
Genes (32): MXRA5, MIS18A, MGP, MLKL, MXD1, MKKS, MRPL14, MRPS18A, MFN1, MEMO1, MSC, MSRA, MEGF9, MED20, MRPS22, MYBL1, MOB1A, MRPL3, MCUR1, MLH3, MYBL2, MRPS10, MRPL2, TMT1A, MICB, MEF2C, MMP1, MCC, MPHOSPH9, MSRB2, MR1, MBOAT1

Column: CPD-30-2313_SD1.pdf-18-Symbol
Genes (34): PARL, NRIP3, NRBP1, NTPCR, PAQR5, NIPAL1, NPTN, NOL10, NTM, MYO5B, PARPBP, NPR3, MYDGF, PAPSS2, NCAM1, NEK2, NUSAP1, MYEOV, MYL6B, MYLK, NCEH1, ORMDL2, MYPN, NDC80, PANK1, NMD3, NEMP1, PAPPA, NRIP1, NFIA, NPC2, NARF, NOSIP, NALCN

Column: CPD-30-2313_SD1.pdf-19-Symbol
Genes (34): PBX2, PDE7B, PODXL, PBK, POMT1, PDGFRL, PPP2R5C, PNMA1, PPP2R3A, PINK1, PLGRKT, POPDC3, PDPN, PELI2, PDZD2, PPP1R37, PCLO, PLTP, PPARD, PLAU, PDE3A, PIK3R4, PHF19, PLPP3, PCCB, PNPT1, PLXDC2, PDE4D, PER3, PLPP1, PIGX, PITPNC1, PCDH7, PLPP2

Column: CPD-30-2313_SD1.pdf-20-Symbol
Genes (34): PSIP1, PTPRB, RCC1, PSD3, PTRHD1, RANBP9, PSMC1, RGS10, RERG, RAB30, RAP2B, PRKCD, RBM25, PSG5, PSG4, REL, PSRC1, PROCR, QPCTL, PPP2R5D, PTPN21, RBPJ, PROSER3, PSG9, RAE1, PPP4R3A, PRRC2A, PRKCI, RBPMS, PTPRM, PYGB, RCOR3, PTPN14, RANBP6

Column: CPD-30-2313_SD1.pdf-21-Symbol
Genes (34): RHNO1, SESN1, RNF182, RUVBL1, RPS6KA5, SFRP1, SHISA3, RPL7L1, RTN1, RPIA, SH3BGRL, SAP30, RNFT2, RING1, SECTM1, RNF8, SH3RF1, SF3B5, RPL22L1, RSAD2, ROBO1, RPP21, SERINC2, SAMD5, RTKN2, SERTAD4, RNF181, SCD5, RHPN2, RNF38, SEPTIN6, SESN3, SDC1, SFXN5

Column: CPD-30-2313_SD1.pdf-22-Symbol
Genes (32): SIPA1L2, STK26, SRPX2, SPA17, SPSB1, SPRY4, STC1, SS18L2, SLCO2A1, SPATA7, SMARCC2, SORT1, STEAP2, SPTLC2, SORBS2, STAMBPL1, SORBS1, SIX4, SMC6, SLIT3, SMARCA1, STEAP1B, SLC38A6, STK38, SNRPC, STAG1, SLC16A4, SPTLC3, SLC25A42, SMURF2, ST3GAL5, SLC16A9

Column: CPD-30-2313_SD1.pdf-23-Symbol
Genes (34): TAPBPL, TLCD1, SUN2, TFB1M, TMEM14B, TMEM50B, TM4SF1, TMEM106C, TGM2, SUSD5, TCF19, CEMIP2, TMEM41A, PIP4P2, TMEM14C, TAGLN, TENM2, TBCC, FAABTP, SYT11, TM2D1, TIMELESS, SUCLG1, TCP11L2, STMN1, TGFBR1, TBC1D19, THAP7, TMEM154, TDP2, MYO18A, SUMO3, TGIF2, SYNGAP1

Column: CPD-30-2313_SD1.pdf-24-Symbol
Genes (34): UGT1A1, TP53, TTF2, TRAM2, EIPR1, TYMS, UMPS, UBE2E1, TRMT10C, TNC, TMEM63A, TNFRSF11B, TRIM22, UBE2E2, BLTP3A, TP53I11, U2SURP, UBE2S, TSEN34, TMEM97, TMEM98, TTC7B, TRIM59, TRMO, ULBP3, TRIAP1, TMEM91, TPD52L1, TSC22D2, UBASH3B, TOB1, TNFRSF21, UBE2T, TSPAN12

Column: CPD-30-2313_SD1.pdf-25-Symbol
Genes (33): UQCRFS1, ZNF559-ZNF177, ZC3H14, ZNF76, VSNL1, ZNF704, ZC4H2, DNAAF10, ZNF639, PTGR3, ZNF664, ZNF814, ZBTB9, ZNF415, ZNF184, ZMAT3, WDR54, WDTC1, XRCC1, ZNF318, YEATS4, WDR43, WSB1, ZNF608, WNT5B, XPO5, ATP23, WDR46, ZNF574, TCEAL9, VGLL3, XYLT1, USP54

Column: CPD-30-2313_SD1.pdf-26-Symbol
Genes (31): CDKN2C, ANKRD1, CDKN1A, ABCA1, BCL2L12, ARHGEF5, DHRS13, DDX1, ZSCAN5A, CDKN1B, DLST, DHRS11, DLGAP5, POLR1H, APBB2, ZNHIT3, CNR1, CDC42EP3, CAP2, CCL2, ZNF85, CFL2, CDH12, ABCA8, ABCB8, CEACAM1, SERPINH1, AKAP12, DLG4, POFUT4, ABCC5

Column: CPD-30-2313_SD1.pdf-27-Symbol
Genes (32): F2RL2, HSD17B7, HTR1D, MMP16, DNAJC19, MSL2, ITGBL1, FAH, KMT2B, ME3, EPHX1, GEMIN7, GNG2, POLR2H, EZH2, HMCES, MSL1, ENO2, CILK1, GEMIN6, GP1BB, LCP1, KLF5, GYS1, POGLUT3, DNAJB11, GABARAPL1, APBB1, MAD2L2, LLGL1, POLR3G, GYPC

Column: CPD-30-2313_SD1.pdf-28-Symbol
Genes (28): PELO, PLCB1, SLC25A4, NUDT19, SLC25A20, SEMA3D, POLE4, POLR1A, POLR1C, SERPINB1, SCCPDH, NDUFAF7, SEMA3A, POLE2, SERPINB2, POLG2, RASSF4, PORCN, NIN, POLH, SLC25A10, PARP3, POLQ, PCNX4, PIK3R3, SLC22A5, SEL1L, SLC25A36

Column: CPD-30-2313_SD1.pdf-29-Symbol
Genes (28): TAF5, TFDP2, GTF3C2, SLC7A2, SLC26A2, APOBEC3B, SLC6A8, SLC29A3, SLC2A13, DCP1B, VPS52, SLC2A11, TAPBP, VDR, YDJC, SLC39A8, TNFSF10, SLC39A10, APOBEC3F, TFAP2A, APOBEC3C, ST6GALNAC5, DDIT4, SLC5A6, TGFBR2, TAF1B, TBC1D9, ABT1

Column: CPD-30-2313_SD1.pdf-30-Symbol
Genes (20): CAST, HEY1, HSPA1B, NUPR1, GTF2H4, PHTF2, IGF2BP2, HEY2, WSCD1, TRIM39, HLTF, GTF2E1, C6orf136, TIMM50, NFYA, PHTF1, HSP90B1, ABCF1, H1-2, STAT2

Column: CPD-30-2313_SD1.pdf-31-Symbol
Genes (8): SLC37A4, RAD21, SERTAD4, RGL2, KAT6B, FBL, DGKD, PRIM2

Column: CPD-30-2313_SD1.pdf-32-Unnamed_1
Genes (31): RBL1, NOS2, RHOA, RUNX1T1, CHRM1, CHRM2, TP53, RXRA, BCL2, SLC6A2, TEP1, CDK1, GABRA5, PTGS1, GABRA3, ADRA1A, CHRNA7, NCOA2, IL6, GABRA1, CASP9, CDKN1B, GABRA2, BAX, CHRM3, CAT, CASP3, CCND1, PTGS2, CCNB1, GABRA6

Column: CPD-30-2313_SD1.pdf-33-Symbol
Genes (18): CHRNA7, NCOA2, TNF, CHRM3, GABRA1, RXRA, SLC6A2, GABRA3, PTGS2, CASP3, ADRA1B, CHRM2, GABRA6, CHRM1, PTGS1, ADRA2A, PCNA, GABRA2

Column: CPD-30-2313_SD1.pdf-33-Unnamed_1
Genes (11): MGLL, CXCR3, MAOB, BCHE, PTGS2, MAOA, HSD11B1, CYP1A2, PCNA, HTR2A, TNF

Column: CPD-30-2313_SD1.pdf-34-Symbol
Genes (19): CNR2, PPARA, ADORA2A, CXCR3, TRPV1, ADORA1, GLI2, PTPN2, CYP19A1, ESR1, CHRM2, NR1H3, ALOX5, AR, FAAH, GLI1, ADORA3, MAOB, HTR2A

Column: CPD-30-2313_SD1.pdf-34-Unnamed_1
Genes (15): ACHE, SHBG, PTPN1, HTR2C, CYP19A1, PTGS2, PPARA, UGT2B7, ESR2, FADS1, CNR2, NR1H3, SLC6A2, PTGS1, NR1I3

Column: CPD-30-2313_SD1.pdf-35-Symbol
Genes (34): ACHE, NR1I3, ESR2, FABP4, SHBG, SQLE, TOP1, CYP17A1, PTPN1, NR3C1, SREBF2, PPARG, CYP1A2, PPARD, PLA2G4A, PTGS1, NR3C2, BCHE, SRD5A2, PIN1, SRD5A1, NPC1L1, HMGCR, POLB, FFAR1, RORC, SLC6A2, FABP3, CYP51A1, CYP2C19, PGR, CTSD, SLC6A4, CNR1

Column: CPD-30-2313_SD1.pdf-36-Symbol
Genes (34): PTPN6, MAOB, RORA, RARA, PREP, TERT, NR1I2, HSD17B3, RARG, RXRG, PLA2G4C, SIGMAR1, NR1H3, RBP4, SCD, NOS2, RARB, RXRA, FABP1, PTGES, SERPINA6, FABP5, PLK1, MGLL, CXCR3, UGT2B7, HTR2A, KMT5A, CES1, CES2, PPARA, PLA2G4B, CNR2, LSS

Column: CPD-30-2313_SD1.pdf-37-Symbol
Genes (34): SQLE, ADORA3, CYP1A2, PTPN1, ACHE, SLC6A2, SREBF2, BCHE, CDC25B, CYP19A1, FAAH, CDC25A, TRPA1, HMGCR, CYP2C19, SHBG, AR, CTSD, TRPV1, RORC, CYP17A1, PIN1, MGLL, CHRM2, ESR1, PTGS1, SLC6A4, NPC1L1, PTPN2, NR1I3, ADORA1, UGT2B7, ADORA2A, TOP1

Column: CPD-30-2313_SD1.pdf-38-Symbol
Genes (28): NR3C1, NR1I2, HSD17B3, GLI2, PTPN6, NR3C2, CNR1, ESR2, VDR, HSD11B1, SRD5A1, CCR5, ATP12A, SERPINA6, PGR, SRD5A2, ALOX5, PTGS2, FABP4, PPARD, FABP1, SIGMAR1, CYP51A1, GLI1, PPARG, TERT, FABP3, FABP5
